Paper: PMC11133477
Gene lists read by software from the paper's tables and supplementary files (Rummagene). Names were converted to human gene symbols, whatever the organism studied; row order is not kept.

Column: 41598_2024_Article_57066.nxml--Primers
Genes (9): B2M, CHI3L2, CXCR3, CCL22, CSF1R, CHI3L1, CHID1, STAT1, STAT6
